Paper: PMC12238561 (part 8 of 17)
Source: Rummagene, which extracts columns of genes from supplementary tables. Genes are given as human symbols even where the study used another organism, and not in the table's order.

Column: 42003_2025_8460_MOESM2_ESM.xlsx-IDs_S15_CC_C1_8h-Unnamed_5
Genes (1650): AACS, AARS1, ABAT, ABCC3, ABCD3, ABCE1, ABCF1, ABHD11, ABHD14B, ABI1, ABLIM1, ABRAXAS2, ACAA1, ACAA2, ACACB, ACAD9, ACADM, ACADS, ACADSB, ACADVL, ACAT1, ACAT2, ACBD3, ACBD5, ACIN1, ACLY, ACO1, ACO2, ACOT1, ACOT11, ACOX1, ACP1, ACSF2, ACSL1, ACSL3, ACSL4, ACSL5, ACSS1, ACSS2, ACTG1, ACTN1, ACTN4, ACTR1B, ACTR2, ACTR3, ACY1, ACY3, ADA, ADAM10, ADD1, ADD3, ADH1C, ADH5, ADSL, AFDN, AFG3L2, AGFG1, AGPS, AGR2, AGR3, AGRN, AHCY, AHCYL1, AHNAK, AHSA1, AIFM1, AIMP1, AIMP2, AK1, AK2, AK3, AK4, AKR1A1, AKR1B10, AKR1C3, AKR7A2, AKR7A3, ALB, ALDH18A1, ALDH1A1, ALDH1B1, ALDH2, ALDH3A1, ALDH3A2, ALDH4A1, ALDH6A1, ALDH7A1, ALDH9A1, ALDOA, ALDOB, ALDOC, ANKRD36C, ANKS4B, ANP32A, ANP32B, ANPEP, ANXA1, ANXA10, ANXA11, ANXA13, ANXA2, ANXA3, ANXA4, ANXA5, ANXA7, AP1B1, AP1G1, AP1M2, AP2A1, AP2A2, AP2B1, AP2M1, AP3B1, AP3D1, APAF1, APEH, APEX1, APMAP, APOA4, APOL2, APRT, ARCN1, ARF3, ARF4, ARF5, ARF6, ARFGAP3, ARFIP1, ARFIP2, ARHGAP1, ARHGAP18, ARHGDIA, ARHGEF16, ARPC1B, ARPC2, ARPC3, ARPC4, ARPC5, ARRB1, ASL, ASPH, ASS1, ATAD3A, ATIC, ATL3, ATP13A1, ATP1A1, ATP1B1, ATP1B3, ATP2A2, ATP2B1, ATP5F1A, ATP5F1B, ATP5F1C, ATP5F1D, ATP5MG, ATP5PD, ATP5PF, ATP5PO, ATP6V1A, ATP6V1B2, ATP6V1C1, ATRN, ATXN10, ATXN2L, BAIAP2L1, BANF1, BAX, BCAP31, BCAS1, BDH2, BKGD, BLTP1, BLVRB, BPNT1, BROX, BSG, BSN, BTF3, BUB3, BZW1, BZW2, C1orf116, CA2, CAB39, CACYBP, CAD, CALB2, CALD1, CALM1, CALML4, CALR, CALU, CAMK2D, CAND1, CANX, CAP1, CAPG, CAPN1, CAPN2, CAPNS1, CAPRIN1, CAPZA1, CAPZA2, CAPZB, CARM1, CARMIL1, CARS1, CASK, CASP3, CASP6, CAST, CAT, CBR1, CBR3, CBX3, CC2D1A, CCAR1, CCAR2, CCDC47, CCDC51, CCDC6, CCT2, CCT3, CCT4, CCT5, CCT6A, CCT7, CCT8, CD2AP, CD44, CD46, CD47, CD59, CD63, CDA, CDC37, CDC42, CDC50A, CDH1, CDH17, CDHR2, CDK5RAP3, CDKN2AIP, CDV3, CEMIP2, CERT1, CES2, CFL1, CGN, CHCHD2, CHCHD3, CHCHD4, CHGA, CHMP1A, CHMP2A, CHMP2B, CHMP4B, CIAPIN1, CIB1, CKAP4, CKMT1B, CLCA1, CLDN3, CLIC1, CLIC4, CLINT1, CLMN, CLPP, CLTA, CLTB, CLTC, CMBL, CMPK1, CNDP2, CNN2, CNN3, CNOT1, CNOT12, CNPY2, COASY, COG4, COG5, COL17A1, COMT, COPA, COPB1, COPB2, COPE, COPG1, COPS4, COPS5, COQ6, CORO1B, CORO1C, CORO7, COTL1, COX4I1, COX5A, COX5B, COX6B1, COX6C, COXFA4L3, CPNE3, CPOX, CPS1, CPSF6, CPT1A, CPT2, CRACD, CRAT, CRYBG1, CRYL1, CRYZ, CS, CSDE1, CSE1L, CSNK1A1, CSNK2B, CSTB, CSTF2T, CTNNA1, CTNNB1, CTNND1, CTSA, CTSB, CTSC, CTSD, CTSE, CTSS, CTSZ, CTTN, CUL4A, CYB5A, CYB5B, CYBRD1, CYC1, CYCS, CYFIP1, CYP2S1, CYP51A1, CYRIB, DAD1, DAG1, DARS1, DARS2, DBI, DBNL, DCPS, DCTN1, DCTN2, DCTN3, DCTPP1, DDAH1, DDAH2, DDB1, DDC, DDOST, DDRGK1, DDX1, DDX17, DDX19A, DDX21, DDX23, DDX39B, DDX3X, DDX46, DDX5, DDX6, DECR1, DEK, DGKA, DHCR24, DHCR7, DHRS1, DHRS11, DHRS4, DHX15, DHX9, DIABLO, DIAPH1, DLD, DLG1, DLST, DMBT1, DNAH5, DNAJA2, DNAJB1, DNAJB11, DNAJC13, DNAJC2, DNAJC3, DNAJC7, DNAJC9, DNM1L, DNM2, DPM3, DPP3, DPP4, DPP7, DPYSL2, DSG2, DSP, DST, DSTN, DTX3L, DTYMK, DYNC1H1, DYNC1I2, DYNC1LI1, DYNC1LI2, DYNLL1, ECH1, ECHDC1, ECHS1, ECI2, ECPAS, EDF1, EEA1, EEF1A1, EEF1B2, EEF1D, EEF1G, EEF2, EFHD2, EFTUD2, EGLN1, EHD1, EHD4, EHHADH, EIF1AX, EIF1B, EIF2A, EIF2S1, EIF2S2, EIF2S3, EIF3A, EIF3B, EIF3CL, EIF3D, EIF3E, EIF3F, EIF3H, EIF3I, EIF3J, EIF3L, EIF4A1, EIF4A2, EIF4A3, EIF4B, EIF4E, EIF4G1, EIF4G2, EIF4H, EIF5, EIF5A, EIF5B, EIF6, ELAVL1, ELMOD2, EMC1, EML4, ENO1, ENOPH1, ENSA, EPB41L1, EPB41L2, EPB41L3, EPCAM, EPHX1, EPHX2, EPPK1, EPRS1, EPS15, EPS8, EPS8L2, EPS8L3, ERAP1, ERGIC1, ERH, ERLIN2, ERO1A, ERP29, ERP44, ESD, ESYT1, ESYT2, ETF1, ETFA, ETFB, ETFDH, ETHE1, EWSR1, EZR, F11R, FABP1, FABP2, FABP5, FADS2, FAHD2A, FAM120A, FAM186B, FAM3B, FAM3C, FAM3D, FARSA, FARSB, FAS, FASN, FASTKD4, FBL, FBP1, FBXO2, FCGBP, FDFT1, FDPS, FDXR, FH, FHL2, FKBP2, FKBP3, FKBP4, FLII, FLNA, FLNB, FN3K, FPGS, FTO, FUBP1, FUT3, FXR1, G3BP1, G3BP2, G6PD, GAK, GALE, GALK1, GALM, GALNT7, GANAB, GAPDH, GARS1, GART, GATM, GBE1, GBP2, GCLC, GCN1, GDA, GDI1, GDI2, GFPT1, GFUS, GGA1, GGCT, GGT1, GHITM, GIPC1, GLB1, GLG1, GLO1, GLOD4, GLRX, GLRX3, GLS, GLUD1, GMDS, GMPPA, GMPPB, GMPR2, GMPS, GNA11, GNAI3, GNAS, GNB1, GNB2, GNPDA1, GNS, GOLGA1, GOLGA2, GOLGA5, GOLGB1, GOLIM4, GOLM1, GORASP2, GOT1, GOT2, GPA33, GPD1L, GPD2, GPHN, GPI, GPX2, GPX4, GRB2, GRHPR, GRN, GRPEL1, GSN, GSPT1, GSR, GSS, GSTA1, GSTK1, GSTM1, GSTM3, GSTO1, GSTP1, GTF2I, H1-0, H1-2, H1-5, H2AC6, H2BC17, H2BC18, H3C12, H4C16, HACL2, HADH, HADHA, HADHB, HARS1, HCCS, HCN3, HDAC1, HDGF, HDGFL2, HDLBP, HEBP1, HEBP2, HECTD3, HEXA, HEXB, HGS, HIBADH, HIBCH, HID1, HINT1, HIP1R, HK1, HK2, HKDC1, HLA-A, HLA-DRA, HLA-G, HMGA1, HMGB1, HMGB2, HMGCL, HMGCS1, HMGCS2, HMGN1, HMOX1, HNRNPA0, HNRNPA1, HNRNPA2B1, HNRNPA3, HNRNPAB, HNRNPC, HNRNPD, HNRNPDL, HNRNPF, HNRNPH1, HNRNPH3, HNRNPK, HNRNPL, HNRNPM, HNRNPR, HNRNPU, HNRNPUL1, HNRNPUL2, HP1BP3, HPCAL1, HPGD, HPRT1, HS1BP3, HSD17B10, HSD17B11, HSD17B12, HSD17B2, HSD17B4, HSD17B8, HSDL2, HSP90AA1, HSP90AB1, HSP90B1, HSPA1A, HSPA4, HSPA4L, HSPA5, HSPA8, HSPA9, HSPB1, HSPD1, HSPE1, HSPG2, HSPH1, HTATIP2, HUWE1, HYOU1, IARS1, IARS2, IDH1, IDH2, IDH3A, IDH3B, IDH3G, IDI1, IGF2BP2, IGF2R, IGFBP2, ILF2, ILF3, IMMT, IMPA1, IMPDH2, INF2, IPO5, IPO7, IQGAP1, IQGAP2, IRF2BP2, IRF3, IST1, ITGA2, ITGA3, ITGA6, ITGB1, ITGB4, ITLN1, ITPR3, IVD, JPT1, JPT2, JUP, KARS1, KHDRBS1, KHSRP, KIF13B, KIF5B, KLC4, KPNA6, KPNB1, KRT1, KRT10, KRT18, KRT19, KRT2, KRT20, KRT6B, KRT7, KRT8, KTN1, LACTB, LACTB2, LAD1, LAMP1, LAP3, LARP1, LARS1, LASP1, LBR, LDHA, LDHB, LETM1, LGALS3, LGALS3BP, LGALS4, LIMA1, LIN7C, LIPA, LLGL2, LMAN1, LMAN2, LMNA, LMNB1, LMNB2, LMO7, LOC102724023, LONP1, LPCAT3, LPP, LRBA, LRPAP1, LRPPRC, LRRC47, LRRC59, LRRFIP1, LSM6, LSM8, LSR, LSS, LTA4H, LTF, LUC7L2, LUZP1, LY75, LYAR, LYN, LYZ, MACROH2A1, MANF, MAOA, MAOB, MAP2K1, MAP4, MAPK1, MAPK3, MAPRE1, MAPRE2, MARCKS, MARCKSL1, MARK2, MARS1, MAT2A, MAT2B, MATR3, MAVS, MBOAT7, MCCC1, MCCC2, MCM3, MCM6, MCTS1, MCU, MDH1, MDH2, MDK, ME1, ME2, MERTK, MESD, METAP1, MGAM2, MGST3, MIF, MISP, MIX23, MLEC, MME, MOGS, MPST, MRPL19, MRPL22, MRPL37, MRPL43, MRPL49, MRPS18B, MRPS22, MRPS27, MRPS31, MT-CO2, MTA2, MTAP, MTCH2, MTDH, MTHFD1, MTPN, MTTP, MUC1, MUC13, MUC2, MUC5AC, MUC6, MVD, MVK, MVP, MYBBP1A, MYDGF, MYH14, MYH9, MYL12B, MYL3, MYL6, MYO15B, MYO18A, MYO1A, MYO1B, MYO1C, MYO1D, MYO1E, MYO6, MYO7B, MYOF, NAA15, NAE1, NAGK, NAMPT, NANS, NAP1L4, NAPA, NAPRT, NARS1, NASP, NAXE, NCBP1, NCKAP1, NCLN, NDRG1, NDUFA10, NDUFA12, NDUFA13, NDUFA2, NDUFA7, NDUFA9, NDUFB10, NDUFC2, NDUFS1, NDUFS2, NDUFS3, NDUFS6, NDUFS8, NHERF1, NIBAN2, NIPBL, NIPSNAP1, NIPSNAP2, NIT2, NME1, NME2, NME3, NMI, NMT1, NNT, NOMO2, NONO, NOP56, NOP58, NPC2, NPEPPS, NPM1, NPTN, NQO1, NSDHL, NSF, NSFL1C, NSUN2, NT5C3A, NTPCR, NUCB1, NUCB2, NUCLEOLIN, NUDC, NUDCD1, NUDT12, NUDT21, NUDT5, NUMA1, NUP155, NUP62, NUP93, NUP98, NUTF2, OAT, OCIAD1, OCIAD2, OCLN, OGDH, OGT, OLA1, OLFM4, OPA1, OSBP, OTC, OTUB1, OXCT1, P4HA1, P4HA2, P4HB, PA2G4, PABPC1, PABPN1, PACSIN2, PAFAH1B1, PAICS, PAK1, PAK2, PAPSS2, PARK7, PARP1, PARP4, PAXX, PBDC1, PBLD, PCBP1, PCBP2, PCCA, PCK1, PCK2, PCM1, PCNA, PCNP, PCYOX1, PDAP1, PDCD4, PDCD6IP, PDE12, PDHA1, PDHB, PDHX, PDIA3, PDIA4, PDIA6, PDLIM1, PDLIM2, PDLIM5, PDS5A, PDS5B, PDXDC1, PEBP1, PEPD, PEX11B, PFDN2, PFKFB2, PFKL, PFKP, PFN1, PGAM1, PGD, PGK1, PGK2, PGLS, PGM1, PGM2, PGM3, PGRMC1, PGRMC2, PHB1, PHB2, PHF3, PHGDH, PICALM, PIGR, PIK3R1, PIN1, PITPNA, PITRM1, PKM, PKP2, PKP3, PLBD2, PLCB3, PLEC, PLEKHA1, PLIN3, PLOD1, PLOD2, PLPBP, PLS1, PLS3, PLXNB2, PML, PMM2, PMPCA, PMPCB, PNP, PNPO, POF1B, POLR2H, POR, PPA1, PPA2, PPCS, PPIA, PPIB, PPIF, PPL, PPM1A, PPM1G, PPME1, PPP1CB, PPP1R12C, PPP1R13L, PPP1R7, PPP2R1A, PPP2R2A, PPP3CA, PPP4R1, PPP5C, PRC1, PRDX1, PRDX2, PRDX3, PRDX4, PRDX5, PRDX6, PREP, PRKAA1, PRKAR2A, PRKCD, PRKCSH, PRKDC, PRMT1, PRMT5, PRPF19, PRPF3, PRPF6, PRPF8, PRPS1, PRPS2, PRPSAP2, PRR15, PRRC2C, PRXL2A, PRXL2B, PSAP, PSAT1, PSMA1, PSMA3, PSMA4, PSMA5, PSMA6, PSMA7, PSMB1, PSMB3, PSMB4, PSMB5, PSMB6, PSMB7, PSMB8, PSMC1, PSMC2, PSMC3, PSMC4, PSMC5, PSMC6, PSMD1, PSMD10, PSMD11, PSMD12, PSMD13, PSMD14, PSMD2, PSMD3, PSMD4, PSMD5, PSMD6, PSMD8, PSMD9, PSME1, PSME2, PSPC1, PTBP1, PTER, PTGES3, PTGR1, PTPN11, PTPRF, PTPRK, PTRHD1, PUF60, PXN, PYCARD, PYCR1, PYCR2, PYGB, QARS1, QDPR, QSOX1, RAB10, RAB11B, RAB14, RAB1B, RAB21, RAB25, RAB27B, RAB3GAP2, RAB5C, RAB6A, RAB7A, RAB8A, RAC1, RACK1, RAD23B, RAD50, RALB, RALY, RAN, RANBP1, RANBP2, RANGAP1, RAP1B, RAPH1, RARS1, RBBP7, RBM14, RBM25, RBM39, RBM4, RBM47, RBM8A, RBMX, RBP2, RCC1, RCC2, RCN1, RDH11, REEP5, REEP6, RETSAT, RHOA, RHOG, RHPN2, RNH1, RNPEP, ROCK2, RPIA, RPL10, RPL10A, RPL12, RPL13, RPL13A, RPL14, RPL15, RPL17, RPL18, RPL18A, RPL19, RPL21, RPL22, RPL23, RPL23A, RPL24, RPL26, RPL27, RPL27A, RPL28, RPL29, RPL3, RPL30, RPL31, RPL32, RPL34, RPL35, RPL35A, RPL36, RPL36AL, RPL38, RPL4, RPL5, RPL6, RPL7, RPL7A, RPL8, RPLP0, RPLP2, RPN1, RPN2, RPS10, RPS11, RPS12, RPS13, RPS14, RPS15A, RPS16, RPS17, RPS18, RPS19, RPS2, RPS20, RPS21, RPS24, RPS25, RPS27A, RPS3, RPS3A, RPS4X, RPS5, RPS6, RPS6KA1, RPS7, RPS8, RPS9, RPSA, RRBP1, RSL1D1, RTCB, RTF1, RTN4, RTRAF, RUVBL1, RUVBL2, S100A10, S100A11, S100A14, S100A4, S100A6, S100P, SACK1B, SACK1H, SACM1L, SAE1, SAFB, SAMM50, SAR1B, SARNP, SARS1, SARS2, SART3, SBDS, SCARB2, SCCPDH, SCD, SCFD1, SCIN, SCP2, SCRN1, SCYL1, SCYL2, SDHA, SDHB, SEC13, SEC16A, SEC22B, SEC23A, SEC23B, SEC23IP, SEC24A, SEC24C, SEC24D, SEC31A, SEC61A1, SEC61B, SEC62, SELENBP1, SELENOO, SEMA3B, SEPTIN11, SEPTIN2, SEPTIN7, SEPTIN8, SEPTIN9, SERBP1, SERPINB1, SERPINB5, SERPINB6, SERPINB9, SERPINH1, SF3A1, SF3A2, SF3A3, SF3B1, SF3B2, SF3B3, SFN, SFPQ, SFXN1, SGPL1, SGTA, SH3BGRL, SH3BGRL3, SH3GL1, SH3GLB1, SH3GLB2, SH3KBP1, SHMT1, SHMT2, SHROOM3, SHTN1, SI, SIAE, SKP1, SLC12A2, SLC12A7, SLC16A1, SLC16A3, SLC25A10, SLC25A13, SLC25A24, SLC25A3, SLC25A5, SLC25A6, SLC2A1, SLC3A2, SLC4A4, SLC5A1, SLC67A1, SLC6A8, SLC7A5, SLK, SMARCA5, SMARCC2, SMC3, SMIM24, SMPDL3B, SNAP23, SNAPIN, SND1, SNRNP200, SNRNP70, SNRPA1, SNRPB2, SNRPD2, SNRPD3, SNU13, SNW1, SNX1, SNX12, SNX2, SNX3, SNX5, SNX6, SOD1, SON, SORD, SPAG9, SPCS2, SPEN, SPINT1, SPP1, SPR, SPTAN1, SPTBN1, SPTLC1, SPTLC2, SQOR, SRI, SRP14, SRP54, SRP68, SRP72, SRP9, SRPRA, SRRM1, SRRM2, SRRT, SRSF1, SRSF11, SRSF2, SRSF3, SRSF6, SRSF7, SRSF9, SSB, SSBP1, SSH3, SSR4, SSRP1, ST13, STARD10, STAT1, STAT3, STAU1, STIP1, STK24, STK26, STK39, STMN1, STOM, STOML2, STT3A, STT3B, STX7, STXBP2, STXBP3, SUB1, SUCLA2, SUCLG1, SUCLG2, SUGT1, SULT1A3, SUPT16H, SURF4, SVIL, SWAP70, SYAP1, SYK, SYNCRIP, SYNE2, SYNGR2, SYNJ2BP, SYTL4, TACSTD2, TADA2B, TAF15, TAGLN2, TALDO1, TARDBP, TARS1, TBCA, TBCB, TBL1XR1, TCEA1, TCERG1, TCOF1, TCP1, TECR, TES, TF, TFAM, TFF2, TFF3, TFG, TFRC, TGM2, THEM6, THOP1, THRAP3, THUMPD1, THYN1, TIAL1, TIMM44, TIMM8B, TJP1, TJP2, TKFC, TKT, TLN1, TM9SF2, TM9SF3, TMED10, TMED2, TMED5, TMED9, TMEM181, TMOD3, TMX1, TNIK, TOM1, TOMM22, TOMM70, TOP1, TOP2B, TOR1AIP1, TP53I3, TPD52, TPD52L2, TPI1, TPM1, TPM3, TPM4, TPMT, TPP2, TPR, TPT1, TRAM1, TRAP1, TRAPPC3, TRIM16, TRIM25, TRIM28, TRIR, TRMT10C, TSFM, TSG101, TSNAX, TST, TTC12, TTC38, TTLL12, TTN, TUBA1B, TUBA4A, TUBB, TUBB2A, TUBB4B, TUFM, TWF1, TWF2, TXN, TXNDC17, TXNDC5, TXNL1, TXNRD1, U2AF2, U2SURP, UBA1, UBA3, UBA6, UBAP2L, UBE2K, UBE2L3, UBE2N, UBE2O, UBE2V2, UBR4, UBXN1, UBXN4, UCHL3, UFL1, UGDH, UGGT1, UGP2, UGT1A1, UGT2B17, UMPS, UNC45A, UQCRB, UQCRC1, UQCRC2, UQCRFS1, UQCRH, USO1, USP14, USP15, USP39, USP5, USP7, USP9X, VAMP8, VAPB, VARS1, VASP, VAT1, VBP1, VCL, VCP, VCPIP1, VDAC1, VDAC2, VDAC3, VIL1, VILL, VNN1, VPS26A, VPS28, VPS29, VPS35, VPS4B, VPS51, VSNL1, VTA1, VWA5A, VWA8, WASF2, WASHC2C, WASL, WDR1, WIPF2, XPNPEP1, XPO1, XPO7, XRCC5, XRCC6, YARS1, YBX3, YKT6, YLPM1, YWHAB, YWHAE, YWHAH, YWHAQ, YWHAZ, ZC3H15, ZC3H6, ZC3HAV1, ZFR, ZG16, ZRANB2, ZYX

Column: 42003_2025_8460_MOESM2_ESM.xlsx-IDs_S16_LF_C2_8h-Unnamed_5
Genes (1712): AACS, AARS1, ABAT, ABCB7, ABCC3, ABCD3, ABCE1, ABCF1, ABHD11, ABHD14B, ABI1, ABRAXAS2, ACAA1, ACAA2, ACACA, ACAD9, ACADM, ACADS, ACADSB, ACADVL, ACAT1, ACAT2, ACBD3, ACBD5, ACIN1, ACLY, ACO1, ACO2, ACOT11, ACOT2, ACOT8, ACOX1, ACP1, ACSF2, ACSF3, ACSL1, ACSL3, ACSL4, ACSL5, ACSS1, ACSS2, ACTB, ACTL6A, ACTN1, ACTN4, ACTR1B, ACTR2, ACTR3, ACY1, ACY3, ADAM10, ADAM9, ADD1, ADD3, ADH1C, ADH5, ADH6, ADSL, ADSS2, AFDN, AFG3L2, AGFG1, AGMAT, AGPS, AGR2, AGR3, AGRN, AHCY, AHCYL1, AHCYL2, AHNAK, AHNAK2, AHSA1, AIFM1, AIMP1, AK1, AK2, AK3, AK4, AKR1A1, AKR1B10, AKR1C1, AKR1C3, AKR7A2, AKR7A3, ALB, ALDH18A1, ALDH1A1, ALDH1B1, ALDH2, ALDH3A1, ALDH3A2, ALDH7A1, ALDH9A1, ALDOA, ALDOB, ALDOC, ALMS1, ALYREF, AMPD2, ANKS4B, ANKZF1, ANP32A, ANP32B, ANPEP, ANXA1, ANXA10, ANXA11, ANXA13, ANXA2, ANXA3, ANXA4, ANXA5, ANXA7, AP1B1, AP1G1, AP1M2, AP2A1, AP2B1, AP2M1, AP3B1, APEH, APEX1, API5, APMAP, APOA4, APOL2, APPL1, APPL2, APRT, ARCN1, ARF3, ARF4, ARFGAP3, ARFIP1, ARHGAP1, ARHGAP18, ARHGDIA, ARHGEF10L, ARHGEF16, ARL1, ARL6IP5, ARL8B, ARPC1B, ARPC2, ARPC3, ARPC4, ARPC5, ARRB1, ASL, ASPH, ASS1, ATAD3A, ATIC, ATL3, ATOX1, ATP13A1, ATP1A1, ATP1B1, ATP2A2, ATP2B1, ATP2C1, ATP5F1A, ATP5F1B, ATP5F1C, ATP5F1D, ATP5MG, ATP5PB, ATP5PD, ATP5PF, ATP5PO, ATP6V1A, ATP6V1B2, ATP6V1C1, ATP6V1E1, ATP6V1H, ATXN10, ATXN2L, BAG6, BAIAP2, BANF1, BAX, BCAP31, BCAR1, BCAS1, BCAT2, BCL2L14, BCL2L15, BDH1, BLVRB, BOLA2B, BPNT1, BPNT2, BRI3BP, BROX, BSG, BTF3, BUB3, BZW1, BZW2, C1QBP, C1orf116, C6orf132, CA13, CA2, CAB39, CACYBP, CAD, CALD1, CALM1, CALML4, CALR, CALU, CAMK2D, CAMK2G, CAND1, CANX, CAP1, CAPG, CAPN1, CAPN2, CAPN5, CAPNS1, CAPRIN1, CAPZA1, CAPZA2, CAPZB, CARHSP1, CARM1, CARMIL1, CARS1, CASK, CASP3, CASP6, CASP7, CAST, CAT, CBR1, CC2D1A, CCAR1, CCDC47, CCDC6, CCT2, CCT3, CCT4, CCT5, CCT6A, CCT7, CCT8, CD151, CD2AP, CD44, CD46, CD59, CD63, CDC42BPB, CDC50A, CDH1, CDH17, CDHR2, CDHR5, CDK5RAP3, CDKN2AIP, CDV3, CEMIP2, CENPF, CES2, CFAP58, CFL1, CGN, CHCHD2, CHCHD3, CHGA, CHMP1A, CHMP2B, CHMP4B, CIAPIN1, CIB1, CISD1, CKAP4, CKAP5, CKMT1B, CLCA1, CLIC1, CLIC3, CLIC4, CLIC5, CLINT1, CLMN, CLPP, CLTA, CLTB, CLTC, CLUH, CMAS, CMBL, CMPK1, CNBP, CNDP2, CNN2, CNN3, CNOT12, CNPY2, COA3, COASY, COG5, COL6A3, COMT, COPA, COPB1, COPB2, COPG1, COPS2, COPS3, COPS4, COPZ1, COQ6, COQ9, CORO1B, CORO1C, CORO7, COTL1, COX4I1, COX5A, COX5B, COX6B1, COX6C, COXFA4L3, CPNE1, CPNE3, CPOX, CPPED1, CPS1, CPSF6, CPSF7, CPT1A, CPT2, CRAT, CRK, CRKL, CROCC, CRYBG1, CRYBG2, CRYL1, CRYZ, CS, CSDE1, CSE1L, CSNK1A1, CSNK2B, CSRP1, CST3, CSTB, CSTF2, CTBP1, CTBP2, CTNNA1, CTNNB1, CTNND1, CTPS2, CTSA, CTSB, CTSC, CTSD, CTSE, CTSS, CTSZ, CTTN, CYB5A, CYB5B, CYB5R1, CYB5R3, CYBRD1, CYC1, CYCS, CYFIP1, CYP2S1, CYP3A4, CYP51A1, DAD1, DARS1, DARS2, DBI, DBNL, DCPS, DCTD, DCTN1, DCTN2, DCTN3, DDAH1, DDAH2, DDB1, DDC, DDOST, DDX1, DDX17, DDX21, DDX23, DDX39B, DDX3X, DDX42, DDX46, DDX5, DDX6, DECR1, DEK, DENND4C, DFFA, DHCR24, DHCR7, DHRS1, DHRS11, DHRS4, DHRS7, DHX15, DHX9, DIABLO, DIAPH1, DKC1, DLAT, DLD, DLG1, DLST, DMBT1, DNAH2, DNAH8, DNAH9, DNAJA1, DNAJA2, DNAJB1, DNAJB11, DNAJC3, DNAJC8, DNM1L, DNM2, DPM3, DPP3, DPP4, DPP7, DPYSL2, DSG2, DSP, DST, DSTN, DTX3L, DTYMK, DYNC1H1, DYNC1I2, DYNC1LI1, DYNC1LI2, DYNLL1, ECH1, ECHDC1, ECHS1, ECI2, EEA1, EEF1A1, EEF1B2, EEF1D, EEF1G, EEF2, EFHD2, EFTUD2, EHD1, EHD4, EHHADH, EIF1AX, EIF2S1, EIF2S2, EIF2S3, EIF3A, EIF3B, EIF3CL, EIF3D, EIF3E, EIF3F, EIF3G, EIF3I, EIF3J, EIF3L, EIF3M, EIF4A1, EIF4A2, EIF4A3, EIF4B, EIF4E, EIF4G1, EIF4G2, EIF5A, EIF5B, EIF6, ELAVL1, ELMOD2, ELOB, ELOC, EMC1, EMD, EML4, ENO1, ENOPH1, ENSA, EPB41L1, EPB41L2, EPB41L3, EPCAM, EPHX1, EPHX2, EPPK1, EPRS1, EPS15, EPS15L1, EPS8, EPS8L1, EPS8L2, EPS8L3, ERAP1, ERGIC1, ERH, ERLIN2, ERO1A, ERP29, ERP44, ESD, ESYT1, ESYT2, ETF1, ETFA, ETFB, ETFDH, ETHE1, EVPL, EWSR1, EXOC2, EZR, F11R, FABP1, FABP2, FABP5, FADS2, FAF2, FAHD2A, FAM114A1, FAM120A, FAM3B, FAM3C, FAM3D, FARSA, FARSB, FASN, FBL, FBLIM1, FBP1, FBXO2, FCGBP, FDFT1, FDPS, FDXR, FER1L6, FH, FHL2, FKBP3, FKBP4, FKBP9, FLII, FLNA, FLNB, FLOT1, FNDC3A, FTO, FUBP1, FUBP3, G3BP1, G3BP2, G6PD, GAK, GALC, GALE, GALK1, GALM, GALNT3, GALNT7, GANAB, GAPDH, GARS1, GART, GATM, GBE1, GCLC, GCN1, GCNT3, GDA, GDI2, GET3, GFPT1, GFUS, GGCT, GGT1, GHITM, GIPC2, GLB1, GLO1, GLOD4, GLRX, GLRX3, GLRX5, GLS, GLUD1, GMDS, GMPPB, GNA11, GNAI2, GNAI3, GNB1, GNB2, GNS, GOLGA2, GOLGA3, GOLGB1, GOLM1, GOT1, GOT2, GPA33, GPD2, GPHN, GPI, GPS1, GPX4, GRB2, GRHPR, GRN, GRPEL1, GRSF1, GSK3B, GSN, GSPT1, GSR, GSS, GSTA2, GSTK1, GSTM1, GSTM3, GSTO1, GSTP1, GTF2I, H1-0, H1-4, H1-5, H2AC6, H2BC11, H2BC12, H3C13, H4C16, HACL2, HADH, HADHA, HADHB, HARS1, HCCS, HDAC7, HDGF, HDHD5, HDLBP, HEBP1, HEBP2, HECTD3, HEPH, HEXA, HEXB, HGS, HID1, HINT1, HIP1R, HK2, HKDC1, HLA-A, HLA-C, HLA-DRB1, HLA-G, HM13, HMGA1, HMGB1, HMGB2, HMGCL, HMGCS1, HMGN1, HMOX1, HNRNPA0, HNRNPA1, HNRNPA2B1, HNRNPA3, HNRNPAB, HNRNPC, HNRNPD, HNRNPDL, HNRNPF, HNRNPH1, HNRNPH2, HNRNPH3, HNRNPK, HNRNPL, HNRNPLL, HNRNPM, HNRNPR, HNRNPU, HNRNPUL1, HNRNPUL2, HOOK2, HP1BP3, HPCAL1, HPGD, HPRT1, HSD17B10, HSD17B11, HSD17B12, HSD17B2, HSD17B4, HSD17B8, HSDL2, HSP90AA1, HSP90AB1, HSP90B1, HSPA1A, HSPA4, HSPA4L, HSPA5, HSPA8, HSPA9, HSPB1, HSPD1, HSPE1, HSPG2, HSPH1, HTATIP2, HUWE1, HYDIN, HYOU1, IARS1, IARS2, IDH1, IDH2, IDH3A, IDH3B, IDH3G, IDI1, IFI35, IGF2BP2, IGF2R, IGFBP2, ILF2, ILF3, ILK, IMMT, IMPA1, IMPDH2, INF2, INPP4B, IPO4, IPO5, IPO7, IQGAP1, IQGAP2, IRF2BP2, IRGQ, IST1, ITGA2, ITGA3, ITGA6, ITGB1, ITGB4, ITLN1, ITPA, ITPR3, IVD, JPT1, JUP, KALRN, KARS1, KHDRBS1, KHSRP, KIAA1217, KIAA1671, KIF13B, KIF5B, KLC4, KPNA4, KPNB1, KRT1, KRT10, KRT18, KRT19, KRT2, KRT20, KRT5, KRT6B, KRT7, KRT8, KRT82, KRT9, KTN1, KYAT3, L2HGDH, LACTB2, LAD1, LAMB1, LAMP1, LAMTOR2, LAP3, LARS1, LASP1, LBR, LDHA, LDHB, LDLR, LETM1, LGALS2, LGALS3, LGALS3BP, LGALS4, LIMA1, LIN7C, LLGL2, LMAN1, LMAN2, LMNA, LMNB1, LMNB2, LMO7, LOC102724023, LONP1, LPP, LRBA, LRP1, LRPAP1, LRPPRC, LRRC47, LRRC59, LRRFIP1, LSM6, LSR, LSS, LTA4H, LTF, LUC7L2, LYN, LYPLA2, LYRM7, LYZ, MACF1, MACROH2A1, MAN1B1, MANF, MAOA, MAOB, MAP2K1, MAP2K2, MAP2K5, MAP4, MAP7, MAPK1, MAPK3, MAPRE1, MAPRE2, MARCKS, MARCKSL1, MARK2, MARS1, MAT2A, MAT2B, MATR3, MAVS, MBOAT7, MCCC1, MCCC2, MCM3, MCM4, MCM6, MCU, MDH1, MDH2, ME1, ME2, MEP1A, METAP1, MIA2, MIA3, MIEN1, MIF, MISP, MLEC, MME, MMUT, MOGS, MPI, MPST, MRPL11, MRPL12, MRPL15, MRPL18, MRPL37, MRPL38, MRPL4, MRPL43, MRPL49, MRPL9, MRPS15, MRPS2, MRPS22, MRPS23, MT-CO2, MTAP, MTARC2, MTCH2, MTDH, MTHFD1, MTTP, MTX2, MUC1, MUC13, MUC17, MUC2, MUC3A, MUC5AC, MUC6, MVD, MVP, MYCBP, MYDGF, MYH14, MYH9, MYL1, MYL12A, MYL6, MYO15B, MYO18A, MYO1A, MYO1C, MYO1D, MYO1E, MYO5B, MYO6, MYO7B, MYOF, NAA15, NADSYN1, NAE1, NAMPT, NANS, NAP1L4, NAPA, NAPRT, NARS1, NASP, NCKAP1, NCLN, NDRG1, NDUFA10, NDUFA13, NDUFA5, NDUFA6, NDUFA7, NDUFA9, NDUFB10, NDUFB5, NDUFS1, NDUFS2, NDUFS3, NDUFV1, NHERF1, NHSL3, NIBAN1, NIBAN2, NIPSNAP1, NIT2, NME1, NME2, NMI, NNT, NOMO3, NONO, NOP56, NOP58, NPC2, NPEPPS, NPM1, NQO1, NSDHL, NSF, NSFL1C, NSUN2, NTPCR, NUCB1, NUCLEOLIN, NUDC, NUDCD1, NUDCD2, NUDT21, NUDT5, NUMA1, NUMB, NUP155, NUP205, NUP54, NUP85, NUP98, OAT, OBSCN, OCIAD1, OCIAD2, OCLN, OGDH, OLA1, OLFM4, OPA1, OPTN, OSBP, OTC, OTUB1, OXCT1, OXSM, OXSR1, P4HA1, P4HA2, P4HB, PA2G4, PABPC1, PABPC4, PABPN1, PACSIN2, PAFAH1B1, PAICS, PAIP1, PAK1, PAK2, PAPSS2, PARK7, PARP1, PARP4, PATL1, PAXX, PBDC1, PC, PCBP1, PCBP2, PCK1, PCK2, PCLO, PCMT1, PCNA, PCNP, PCYOX1, PDCD10, PDCD11, PDCD4, PDCD6, PDCD6IP, PDE12, PDHA1, PDHB, PDIA3, PDIA4, PDIA6, PDLIM1, PDLIM2, PDLIM5, PDXDC1, PDXK, PEBP1, PEPD, PEX11B, PFDN1, PFDN2, PFKFB2, PFKL, PFKP, PFN1, PGAM1, PGD, PGK1, PGLS, PGM1, PGM2, PGM3, PGRMC1, PGRMC2, PHB1, PHB2, PHGDH, PHPT1, PIGR, PITPNA, PITPNB, PITRM1, PKM, PKP2, PKP3, PLCB3, PLEC, PLEKHA7, PLIN3, PLOD1, PLOD2, PLOD3, PLPBP, PLS1, PLS3, PLXNB2, PML, PMM2, PMPCA, PMPCB, PNKD, PNN, PNP, PNPO, POF1B, POLE, PON2, POR, PPA1, PPA2, PPAT, PPIA, PPIB, PPIL3, PPL, PPM1G, PPP1CB, PPP1CC, PPP1R12A, PPP1R13L, PPP1R7, PPP2R1A, PPP2R2A, PPP3CA, PPP5C, PRDX1, PRDX2, PRDX3, PRDX4, PRDX5, PRDX6, PREP, PRKAA1, PRKAR2A, PRKCSH, PRKDC, PRKRA, PRMT1, PROM1, PRPF19, PRPF6, PRPF8, PRPS1, PRPS2, PRR15, PRRC1, PRRC2C, PRXL2A, PSAP, PSAT1, PSMA1, PSMA2, PSMA3, PSMA4, PSMA5, PSMA6, PSMA7, PSMB2, PSMB3, PSMB4, PSMB5, PSMB7, PSMB8, PSMC1, PSMC2, PSMC3, PSMC4, PSMC5, PSMC6, PSMD1, PSMD10, PSMD11, PSMD12, PSMD13, PSMD14, PSMD2, PSMD3, PSMD4, PSMD5, PSMD6, PSMD8, PSMD9, PSME1, PSME2, PSPC1, PSTPIP2, PTBP1, PTGES3, PTGR1, PTPA, PTPN11, PTPN23, PTPRF, PUF60, PXN, PYCARD, PYCR1, PYCR2, PYGB, PYGL, PYM1, QARS1, QDPR, QPRT, QSOX1, RAB10, RAB11A, RAB14, RAB1A, RAB1B, RAB21, RAB25, RAB2A, RAB3GAP2, RAB5C, RAB6A, RAB7A, RAB8B, RABGAP1, RAC1, RACK1, RAD23B, RALY, RAN, RANBP1, RANBP2, RANGAP1, RAP1B, RAP2B, RAPH1, RARS1, RAVER1, RBBP4, RBBP7, RBM25, RBM4, RBM47, RBM8A, RBMX, RBP2, RCC1, RCC2, RCN1, RDH11, REEP5, REEP6, REG4, RETSAT, RHOA, RHOT2, RIPK3, RNASE1, RNASET2, RNH1, RNMT, RNPEP, RNPS1, ROCK2, RPIA, RPL10, RPL10A, RPL11, RPL12, RPL13, RPL13A, RPL14, RPL15, RPL17, RPL18, RPL18A, RPL19, RPL21, RPL22, RPL23, RPL23A, RPL24, RPL26, RPL27, RPL27A, RPL28, RPL29, RPL3, RPL30, RPL32, RPL34, RPL35, RPL35A, RPL36, RPL36AL, RPL38, RPL4, RPL5, RPL6, RPL7, RPL7A, RPL8, RPLP0, RPLP2, RPN1, RPN2, RPS10, RPS11, RPS12, RPS13, RPS14, RPS15, RPS15A, RPS16, RPS17, RPS18, RPS19, RPS2, RPS20, RPS21, RPS25, RPS27, RPS27A, RPS28, RPS3, RPS3A, RPS4X, RPS5, RPS6, RPS6KA1, RPS6KA3, RPS7, RPS8, RPS9, RPSA2, RRBP1, RRP1B, RSL1D1, RTCB, RTN4, RTRAF, RUVBL1, RUVBL2, S100A10, S100A11, S100A14, S100A4, S100A6, S100P, SACK1B, SACM1L, SAE1, SAFB, SAMHD1, SAMM50, SAR1A, SARS1, SARS2, SART3, SBDS, SCARB2, SCD, SCFD1, SCIN, SCP2, SCRIB, SCRN1, SCYL1, SDCBP, SDHA, SDHB, SEC13, SEC16A, SEC22B, SEC23A, SEC23B, SEC23IP, SEC24A, SEC24C, SEC24D, SEC31A, SEC61A1, SEC61B, SEC62, SEC63, SELENBP1, SEPTIN11, SEPTIN2, SEPTIN7, SEPTIN9, SERBP1, SERPINB1, SERPINB5, SERPINB6, SERPINB9, SERPINH1, SF3A1, SF3A3, SF3B1, SF3B2, SF3B3, SFN, SFPQ, SFXN1, SFXN2, SFXN3, SGPL1, SGTA, SH3BGRL3, SH3GL1, SH3GLB1, SH3KBP1, SHMT1, SHMT2, SHPK, SHROOM3, SHTN1, SI, SKP1, SLC12A2, SLC12A7, SLC16A1, SLC16A3, SLC25A10, SLC25A13, SLC25A20, SLC25A24, SLC25A3, SLC25A5, SLC25A6, SLC2A1, SLC3A2, SLC4A4, SLC5A1, SLC67A1, SLC6A8, SLK, SMARCA5, SMARCC2, SMC1A, SMC3, SMIM24, SMS, SNAP23, SND1, SNRNP200, SNRNP40, SNRNP70, SNRPA, SNRPA1, SNRPB, SNRPD2, SNRPD3, SNRPF, SNU13, SNX1, SNX12, SNX18, SNX4, SNX6, SNX9, SOD1, SON, SORD, SORL1, SPAG9, SPATS2L, SPEN, SPINT1, SPR, SPTAN1, SPTBN1, SPTLC1, SPTLC2, SQOR, SRI, SRP14, SRP68, SRP72, SRP9, SRPRB, SRRM2, SRRT, SRSF1, SRSF2, SRSF3, SRSF5, SRSF6, SSB, SSBP1, SSH3, SSRP1, ST13, ST14, STARD10, STAT1, STAU1, STIP1, STK24, STK39, STMN1, STOML2, STRAP, STRN4, STT3B, STX7, STXBP2, STXBP3, SUB1, SUCLA2, SUCLG1, SUCLG2, SUGT1, SULT1A3, SULT1C2, SUPT16H, SURF4, SVIL, SWAP70, SYAP1, SYNCRIP, SYNE1, SYNE2, SYNGR2, SYNJ2BP, SYPL1, TACSTD2, TAF15, TAGLN2, TALDO1, TAOK3, TARDBP, TARS1, TAX1BP3, TBCA, TBCD, TCEA1, TCERG1, TCOF1, TCP1, TECR, TEP1, TES, TF, TFAM, TFF2, TFF3, TFG, TFRC, TGOLN2, THRAP3, TIMM44, TIPRL, TJP1, TJP2, TJP3, TKFC, TKT, TLN1, TM9SF2, TM9SF3, TMCO1, TMED10, TMED2, TMED4, TMEM205, TMOD3, TMSB4X, TMT1B, TMX1, TMX2, TNPO1, TOM1, TOM1L1, TOMM70, TOP1, TOR3A, TP53I3, TPD52, TPD52L2, TPI1, TPM1, TPM3, TPM4, TPMT, TPP2, TPR, TPRN, TPT1, TRA2B, TRAM1, TRAP1, TRIM25, TRIM28, TSFM, TSG101, TSN, TSPAN8, TST, TTC1, TTC38, TTLL12, TTN, TUBA1B, TUBA1C, TUBB, TUBB4B, TUBG1, TUFM, TWF1, TWF2, TXN, TXNDC5, TXNL1, TXNRD1, U2AF1, U2SURP, UACA, UBA1, UBA3, UBA6, UBAP2L, UBE2I, UBE2K, UBE2L3, UBE2M, UBE2N, UBE2V2, UBL4A, UBQLN1, UBR4, UBXN1, UCHL5, UFL1, UFM1, UGDH, UGGT1, UGP2, UGT1A1, UGT2B17, UMPS, UNC45A, UPF1, UQCRB, UQCRC1, UQCRC2, UQCRFS1, UQCRH, USH1C, USO1, USP14, USP24, USP5, USP7, USP9Y, VAMP3, VAMP8, VAPA, VARS1, VASP, VAT1, VBP1, VCL, VCP, VCPIP1, VDAC1, VDAC2, VDAC3, VIL1, VILL, VNN1, VPS13C, VPS26A, VPS29, VPS35, VPS4B, VSNL1, VWA5A, WARS1, WASF2, WASHC2A, WASHC4, WASL, WDR1, WDR77, XPNPEP1, XPO1, XPO7, XRCC4, XRCC5, XRCC6, XRN2, YARS1, YBX1, YBX3, YES1, YKT6, YLPM1, YWHAB, YWHAE, YWHAG, YWHAH, YWHAQ, YWHAZ, ZFP91, ZFR, ZNF207, ZYX
